Source: Rummagene, which extracts columns of genes from supplementary tables. Genes are given as human symbols even where the study used another organism, and not in the table's order.

Genes (210): RPL23A, CD82, ANXA7, ACTN1, TSG101, PDCD6IP, RPS17, TUBB4B, COL3A1, RPL24, ITGA2, COL15A1, SDC1, CD47, VPS4A, CAVIN1, TUBA1C, RPS7, HSPA5, KRT18, RPS25, ARF6, RPS19, RPSA, RPL6, ITGAV, TGFB2, FGF2, HLA-A, COL2A1, RPL38, RPL3, CD55, LAMP2, RPL12, RPL18A, MFGE8, TGFB1, CD5L, COL6A3, TUBA4A, VPS4B, RPL34, RPL8, HLA-C, LGALS3BP, ACTR2, COL6A2, RPS26, FLOT1, ACTR1B, GNAS, PECAM1, TUBA1B, CYC1, ACTL6A, CHMP1B, RPL32, COL6A1, RPLP1, ACTG1, COL1A1, CD81, RPS15A, RPS18, CHMP5, SDC4, COL4A1, GNAI2, GOLGA2, ERBB2, RPL37A, ABCC1, RPS21, RPL5, CD53, ANXA3, RPL36A, RPS10, RPL29, RPL15, RPL7A, ITGB1, RPL31, RPS16, CAV1, COL7A1, RPL35, ALB, RPL7, RPL27, TUBB1, RPL35A, TSPAN8, ARRDC1, RPL11, GYPA, ACTBL2, RPS27L, RPL14, RPL26, ACTR1A, RPS2, ANXA4, TUBAL3, RPL19, RPL9, CHMP2A, COL18A1, H1-2, TFR2, COL14A1, TUBB2A, TUBB2B, ITGB3, RPL13, RPS6, GAPDH, AHSG, VEGFA, RPS3A, RPS23, RPS20, ACTA2, IFNG, ANXA1, RPL17, RPL18, RPLP0, TUBA1A, ACTR5, RPL23, PDGFC, CD59, LAMP1, TUBB, CANX, PDGFD, ITGA3, COL8A1, RPL13A, SHH, APP, COL1A2, APOB, HLA-B, H1-4, GNAI3, BSG, ACTN4, RPL10, EPCAM, FLOT2, RPLP2, TUBB3, CD63, ITGA1, ATG9A, COL4A2, ADAM10, ANXA11, COL5A2, CHMP4B, HLA-DPB1, RPS11, TUBB6, ACTR3, RPS28, ANXA2, CD37, RPS13, RPL27A, FN1, RPL30, RPL10A, CD9, APOA2, SDCBP, RPS3, HSP90B1, SDC2, GNA11, COL5A1, RPL22, H1-5, RPS5, LMNA, COL10A1, TOMM20, IMMT, RPS9, UMOD, EHD3, EGF, RPL4, FGF1, RPS8, MAPT, ANXA5, APOA1, RPL28, IL6, RHOA, RPS4X, ANXA6, ITGA5, RPL36, RPS14, ACTB, CD14
Column: 41536_2025_404_MOESM2_ESM.xlsx-Sheet1-Proteins

Genes (418): RPS18, ANGPTL2, COL1A1, GAS6, FGA, TUBB3, EFEMP1, ALDOA, PRSS23, HSPA8, VCP, PSMA1, LGALS1, VIM, CCT2, AARS1, CSPG4, RPL11, DYNC1H1, C3, MMP2, APOE, KPRP, PDIA3, DPYSL2, AHCY, S100A8, PPP1CC, ROCK1, SEPTIN2, LAMP2, WDR1, LTBP1, GPC6, RPL3, EIF4A3, RANGAP1, RPS14, FARP1, APOA1, RELN, KRT10, H3C15, LAMP1, CALR, ACAN, PXDN, RPS4X, EFEMP2, CD81, RPS27L, TUBB4B, ANXA6, TXNRD1, PLEC, HSPB1, PPP2R1A, COL7A1, EEF1G, TCP1, HTRA1, GANAB, AHNAK, YWHAH, CD109, KRT77, RAB5C, CAPZA1, SLC1A5, PLOD3, UGDH, IGFBP3, COL15A1, LAMB1, PRDX2, RAN, EHD2, CFB, COL3A1, FERMT2, SEPTIN7, CD44, IQGAP1, FN1, RAB5B, ACTB, EEA1, GPI, VCAN, ARG1, POSTN, COL1A2, CD9, ABI3BP, TUBB6, VWA1, RTN4, DDX39B, GSTA5, TUBA1A, CSTF2, PLSCR3, UBA1, VTN, TPI1, COL12A1, PAICS, IGSF8, EPRS1, SLC16A3, KRT6A, RDX, ITGB1, ACTR3, SDC1, CCDC47, KRT19, AKR1B1, RPL6, CCT8, RAC1, P4HB, ACO1, RPSA, ACTN4, TGFBI, PDCD6IP, LAMA1, STC2, YWHAQ, ENO3, SLC3A2, TUBB, CDC42, PARD3, PPIA, YWHAB, HSPG2, COPB1, EZR, DARS1, MARCKS, RPL15, MAMDC2, PCBP2, HNRNPA1, PACSIN3, YWHAZ, S100A6, FSCN1, RPS8, C1R, COMP, YWHAG, ITGA5, SERPINE2, GNAI2, EHD3, COL4A1, A2M, ALB, RPS2, ISYNA1, SRP14, CFAP100, PYGL, AEBP1, ANXA1, PSMD11, QSOX1, TUBA1B, STK17A, PSMB6, USP5, GNB1, DSTN, G6PD, CAPNS1, FASN, MSN, THBS2, CFL1, TNPO1, CPS1, EXT2, AGRN, EPHB2, SPTAN1, RAP1A, ITIH2, PFN1, SSC5D, HNRNPU, SERPINF2, ACTR1A, PRKDC, SERPINE1, EFTUD2, RHOC, RPL35A, PKLR, EMILIN1, COL4A2, FBLN1, ITGAV, KRT2, PLAT, MTHFD1, PSMC6, C1S, LTBP2, HSPA5, RPS3, CTHRC1, NOTCH3, GC, EIF5A, IGF2R, COPA, SERPINC1, CD248, ITIH1, SERPINA1, TTYH3, PAPPA, BSG, NTN4, AHSG, CD59, XRCC5, FGB, KPNB1, TLN1, ADAM9, ACTBL2, CAPN1, CCT5, CCT4, PSMA3, TUBA1C, PGD, MDH2, RPS11, HBB, RECK, FLNA, DPYSL3, RAB21, NID1, FLNB, COL6A2, PIP, GPC1, SND1, MFGE8, LAMA2, KRT9, RNH1, MYH9, ADAM10, GSTM5, RAB7A, PKM, F2, KRT1, HNRNPM, RRBP1, LOXL2, EEF2, CD99, NUMA1, AFP, HGF, CS, ACLY, EEF1A1, PSMA7, CLU, ALDOB, GSN, POTEJ, MAPK1, PSMC5, TAGLN, NQO1, SLC25A10, PSMD2, GLG1, SDCBP, PRDX6, COL6A1, CTSB, HSP90B1, KRT5, APOM, CSE1L, PSMA5, GNB2, SDC4, CD82, RPLP0, SERPINF1, NRP1, NIBAN2, ATP1A1, LRP1, LMNA, PSMC2, DCN, FABP5, PRDX1, PTX3, PLOD1, STAM, COL6A3, RAB10, TNFAIP6, GDI2, FLNC, MFAP4, TXN, FBLN2, CALML5, LDHB, GAPDH, FGG, LAMA5, HLA-A, ITIH4, LUM, RACK1, GREM1, CEMIP, LAMA4, HSP90AA1, LDHA, ACTN1, YWHAE, FAT1, THBS1, APOB, TF, PTK7, ANXA2, SPTBN1, GALNT2, HSP90AB1, NID2, PFN2, EIF4A2, H4C1, TRIM28, EDIL3, KRT16, ANXA5, ACTA2, RPL8, ITGA3, ITIH3, LAMC1, CAT, APP, PSMD13, BLVRA, TFRC, PLG, HBA1, HSPD1, CLIC4, LTF, TAGLN2, CPA4, CLIC1, PLTP, RAB14, SVEP1, DCD, STC1, KRT6B, KRT14, PCOLCE, LAMB2, PGK1, CANX, CLTC, COL18A1, SEC23A, COL5A2, FBN2, ALDOC, CAPZA2, C1RL, KRT17, S100A11, EIF3B, COL5A1, SLC25A5, VCL, BASP1, NT5E, TSPAN4, BGN, CTSD, ENO1, ITGA1, IDH1, MCAM, COL2A1, HP, LGALS3BP, ATP5F1A, ACTG1, LRRC17, NME2, TSPAN6, JUP, AP2B1, TNC
Column: 41536_2025_404_MOESM3_ESM.xlsx-Sheet1-Protein_ID

Genes (41): LTBP1, CSF1, CAT, STC2, CCN2, SEMA5B, TNFSF4, S100A6, C5, CLEC11A, PDGFRB, C3, SEMA4B, TNC, NAMPT, SBDS, GDF15, INHBA, BMP1, TNFRSF11B, PLAU, TGFB2, OGN, HDGF, CCN1, SEMA3A, PTN, TXLNA, GREM1, STC1, MIF, SEMA5A, GPI, PDGFD, LTBP2, TGFB1, PDGFC, SEMA7A, LTBP3, LTBP4, HGF
Column: 41536_2025_404_MOESM4_ESM.xlsx-Sheet1-Growth_Factors_Cytokines

Genes (38): PLXNA1, ITGAV, CXCR4, C5AR2, VTN, DCBLD2, CSF1R, TGFBR1, TGFBR3, GFRAL, EGFR, TLR4, NRP1, LEPR, ALK, SDC3, BMPR1B, MET, PDGFRB, FLT4, PLXNB3, PLAUR, ITGB1, ACVR2A, ITGB3, BMPR1A, PLXNC1, C5AR1, PDGFRA, ACVR1, TNFRSF4, FGFR2, FGFR3, C3AR1, KDR, AGER, AMFR, TGFBR2
Column: 41536_2025_404_MOESM4_ESM.xlsx-Sheet1-Receptor

Genes (12): OGN, HGF, BMP1, SEMA3A, SEMA7A, CCN2, CCN1, PTN, GREM1, INHBA, STC1, STC2
Column: 41536_2025_404_MOESM5_ESM.xlsx-Sheet1-Growth_factor_Cytokine

Paper: PMC11937367
